Paper: PMC10230419
Gene lists read by software from the paper's tables and supplementary files (Rummagene). Names were converted to human gene symbols, whatever the organism studied; row order is not kept.

Column: 2022_282250_LARGEAUD_TABS4_SUPPL.xlsx-Details-Unnamed_3
Genes (15): ASXL1 BCOR BCORL1 DNMT3A EZH2 GATA2 JAK2 KRAS NDP NRAS PTPN11 SETBP1 STAG2 TET2 WT1

Column: 2022_282250_LARGEAUD_TABS4_SUPPL.xlsx-Details-Unnamed_8
Genes (12): ASXL1 BCOR CBL DHX15 GATA2 NRAS PTPN11 RAD21 RUNX1 SETBP1 STAG2 TET2

Column: 2022_282250_LARGEAUD_TABS4_SUPPL.xlsx-Details-Unnamed_13
Genes (11): BCORL1 EZH2 GATA1 NRAS RUNX1 SETBP1 SF3B1 SMC3 STAG2 TET2 U2AF1

Column: 2022_282250_LARGEAUD_TABS4_SUPPL.xlsx-Details-Unnamed_18
Genes (7): ASXL1 CEBPA JAK2 KRAS RUNX1 SMC1A STAG2

Column: 2022_282250_LARGEAUD_TABS4_SUPPL.xlsx-Details-Unnamed_23
Genes (6): ETV6 KMT2D KRAS NF1 STAG2 TP53
